Paper: PMC9554009 (part 2 of 2)
Gene lists read by software from the paper's tables and supplementary files (Rummagene). Names were converted to human gene symbols, whatever the organism studied; row order is not kept.

Column: mmc3.xlsx-Supplementary_Table_2-Gene_name
Caption: Supplementary Table S2
Genes (2073): STAT2, PRKAR2A, SYVN1, ZNHIT6, PRPF19, RABL3, EMILIN2, PLD3, CMBL, AGMAT, ATG2B, TXLNB, ICMT, MYH10, PLEKHA5, TIMM8A, TDRD3, UBIAD1, UQCC4, OIP5, PDCD11, SMARCAD1, HERC4, BANF1, RNF20, MCTS1, FAHD1, FASTKD2, ZNF22, CHCHD4, PRCP, YWHAE, GOT1, POLR3B, DOCK10, FARSB, ERBIN, MFAP1, HLCS, RECQL5, FAR2, OPLAH, VPS41, MBOAT7, CCDC127, SPTLC1, FXR2, HRNR, NME8, CETN2, CCDC124, TBCC, KRT76, PYM1, CADM4, TIMM29, ACSL3, MIA3, EEF1G, PPIC, LRRC17, RBM39, OXCT2, NSUN2, ATP7A, SLC16A1, LARS1, CAMLG, GNPTAB, NAA16, DNAH1, RPS29, NAMPT, RAB8A, ECSIT, RABEP1, SRRM2, AP3D1, NCDN, SERBP1, LRFN4, HSD17B12, ZNF512B, IWS1, HEXIM1, BCL6, RLIG1, DDX50, PTPN11, MTREX, MACROH2A1, GTF2I, AHCTF1, ZFR, RPS15A, SPATA31D1, S100A13, APOE, PDHA1, LYPLAL1, H1-3, CHMP1B, APLP2, SPACA9, GLA, TNFAIP2, SREK1IP1, ATXN10, SRPRA, MRPL16, FBXO30, GLIPR2, RNF25, UPF3B, VAMP3, FBN1, ISCU, SART1, AUP1, CASP14, RHBDF2, UBR4, TMEM263, EIF2S2, RBM15B, CDC42EP1, PRKDC, H1-4, FLG, DNAJB11, PRPF39, AFG2A, RCL1, SMNDC1, HSPA2, ENDOD1, KMT2D, LOX, WDR44, RINT1, PEX3, UEVLD, UQCRC1, EIF1B, H1-5, SIN3A, PGRMC1, RB1, ERP29, PGAM5, CDK5RAP2, A2M, EEF2, CLPTM1, CDK9, ORC4, DNAJC7, ARFGEF2, NKRF, NOM1, KRI1, DAP, COPB2, UGGT2, NOL8, CCDC50, SLC25A24, H1-10, UNC119B, GRPEL1, ZCCHC3, SYF2, NLRX1, AMOT, TIGAR, TIMM10, ANK1, GNG5, CARM1, TTK, NEFL, ANXA11, ARL5B, WLS, CAND2, CEP68, MMP3, GNL3, MAN2B1, LRIG1, EIF4EBP1, ERH, CNNM3, MAD2L1, DNMT1, LAS1L, FYCO1, KANSL3, WDHD1, KIF2A, RRM1, SLC25A40, SLC25A31, MAOA, EDEM3, SLITRK3, HOOK3, SGO2, ITGA4, NMB, ADPGK, TCAF1, YARS1, PSMD11, RAD50, ALG5, ARF6, LRRC8C, EDRF1, HDHD3, LSM2, SMG6, COX4I1, PKHD1, ELAVL1, SRPRB, CCT8, VRK1, PPP2R5A, THBS1, UBL5, PTBP2, POLR3D, DDX52, NDUFAF3, CTSG, GSK3B, SDF2L1, RAB10, TMEM223, THAP11, XRCC4, UFL1, TFAM, CERS6, TM9SF3, ADCK5, COL6A6, LDHB, MCMBP, KIAA1958, UBA1, ANXA6, TPPP, AGPS, SLX9, COX6C, NUP153, HK1, VAPB, SLC1A4, MAGED1, CEP55, PPM1G, AFAP1, NUCLEOLIN, RAB32, NDUFS3, CYB5A, SLK, VAV2, CHAF1A, GPAT4, POLR1E, NFKB1, CLK3, GFPT1, PURB, ATP2B1, SMARCA5, RCC2, MIS18A, IRF2BPL, DNAAF5, GGH, CRKL, PRRC2A, CHD3, HOOK2, TOR1AIP2, LEMD3, TUBGCP3, MARK2, IDH1, TBC1D15, PLD5, UGGT1, PFDN2, HSPH1, FGD3, MAP7, GAPDH, EEF1B2, DDX23, LTV1, ATAT1, ZNF146, SCIN, CFAP58, IRF6, HSBP1, RPS4X, SCO2, DDX28, GADD45GIP1, C1QBP, ZNF565, DYNC1H1, WRNIP1, F12, FASTKD5, COPA, CACYBP, JMJD1C, DDX51, HSD17B10, RUVBL2, LRRN1, PC, IFT74, TUBB4A, HNRNPF, MT-ND1, SIRT5, ABCF2, ERLIN1, FANCD2, RICTOR, CPA3, TRIM28, ANXA7, TJP2, RPL11, C3, TUFM, MON2, HMGCS2, PPME1, RFLNB, HNRNPH2, MPP1, NCBP1, SLC7A2, SAMM50, UGDH, SIGLEC1, GINM1, ITGA2B, RAB5IF, AGPAT4, EFHC1, IRF2BP2, CSRP3, INTS1, WDR43, RPL35A, LRRC47, IRGC, RPL15, THRAP3, WDR19, NKAP, IRF2BP1, CFAP52, PRPF6, TMED1, U2AF2, DPYSL5, MYH9, KRR1, COPG1, B4GAT1, DSG2, SNX22, UTP3, CAP1, CEBPZ, SPTBN2, AARS2, HMGN2, SNX4, KIFC1, SEC63, SLC27A4, RHOA, PDIA4, BMS1, ENPP1, NAA25, DICER1, KIF18A, ARL6IP5, POLRMT, SLC7A11, ERCC6L, C1orf35, DIAPH3, LRRC74A, PRPF40A, SDK2, GNL3L, PDZD8, EXOC2, RDX, VDAC3, HDAC2, COQ8A, BANK1, COPB1, SF3B4, ACAT1, RBM17, SPATA31H1, CAVIN1, CCIN, CCPG1, DDX6, APOA4, CDYL, HCCS, MAD1L1, MRPL36, VANGL1, MRPS25, LRP1, VWA8, CCDC22, ACSM5, DNAH2, VWF, COASY, SPCS3, MARCKSL1, ODF2, C1orf174, ATM, USP5, PGM2L1, NMNAT1, NXPH4, NTPCR, HSPA5, PRC1, LRRC8B, RPL7, CWC15, MDH2, TEX10, RBM14, PCLO, RPS12, PIGW, CCNT1, RPL24, SRSF3, CCDC51, GOT2, FBXO22, HIP1, STAT3, PPP2R5E, PTBP3, EGF, COMTD1, ESYT1, PSIP1, TRMT1L, CKM, VTI1B, S100A9, EMD, TOMM22, HSPA9, MYLK, GTF2F2, SARM1, PSMC5, HM13, MICAL1, SPEF2, SBSN, RPUSD4, BICD2, AMZ1, FANCI, TTI1, DKC1, BCAS2, STX11, NUDT1, PADI4, IFI35, SPTB, RPA1, TENM4, TDRD7, SRBD1, STX7, RHOT2, BIRC6, YEATS2, ALG11, NVL, DAB2, TRMT1, PRIM2, HDAC1, MTA2, PDIA6, TECR, SETD2, PPP6R1, PEBP1, POGLUT2, PEX11B, SNRPD3, A2ML1, EHD2, SLC25A6, POLR1A, NOC2L, TSLIG3A, RHBDD3, HNRNPA3, EHHADH, CCT6A, ZNF503, NDUFS5, PLAAT2, AHR, SLC4A8, CENPV, RP9, S100A4, ZNF35, THOC3, TALDO1, CALR3, PCNA, PDF, DNAJA3, PLEC, LRRC40, TEKT1, SERPINA4, SLC12A5, KIF14, MOAP1, FUCA2, ATP13A1, HYDIN, NEK9, CCDC40, SLC25A5, APPBP2, RTCB, VPS35, FZD7, IDE, PKP3, PINX1, RARS2, KRT80, VAMP4, BCKDHB, VRK2, TMED10, LAMC1, RARS1, ZNF281, KNOP1, DDX47, NUP50, RPUSD3, KRT14, GOLGA7, URB1, ASRGL1, IGF2BP1, RPS14, FBXO5, EMC2, SLC30A7, GRWD1, POLR1F, PTDSS1, H1-2, IGBP1, SORT1, RPL10L, LMNB1, SMC1B, PREP, ALDH9A1, SLC7A5, SLC7A1, HNRNPA0, DPY19L1, ERCC3, VPS13A, MPHOSPH10, CAND1, UTP25, RPP38, FGL2, ADAMTS1, SHROOM3, NIP7, RAI14, SDF2, DNAJA1, WDTC1, SNRNP27, FZD2, SERPINE2, BAZ1A, TPM4, PSMD14, CCDC89, G3BP2, IKBIP, PTGES2, GGCX, P4HA2, SHB, CYB5R3, VCP, AKAP17A, XPO1, SPMIP7, SFPQ, SEL1L, IRAK2, CYP1A2, MRPS11, HERC1, CBR3, CDC50A, AKAP11, UBR1, CPD, NUP188, STT3A, GNB1L, ARSB, MPO, UQCRH, DCTPP1, C19orf53, GABPA, OTULIN, FRA10AC1, B3GNT8, OAT, SMOC1, LARP1, PIGU, TMEM87A, ACACB, PAK4, UPF2, PDS5B, SDHB, GTPBP1, CMC4, CFAP46, SRSF5, ERLEC1, IPO7, RAB12, HDHD5, SCAMP3, YBX3, FMR1, OMA1, DYNC2H1, P3H1, TFB1M, TMEM33, CRYBG3, LRTOMT, NSUN3, MAGEF1, CCDC158, NOL10, MTHFD2, PRPF38B, QPCTL, GYS1, AQR, PRKACG, THEM6, NUDCD1, HSPD1, ITGAV, DNAH6, CCDC146, ZC3HAV1L, MSH3, ZDHHC5, TAF6L, DDX18, RIF1, NOC4L, PEF1, SLC25A1, EIF3A, GLUD1, GHITM, MBD4, RBM22, SMU1, ERMP1, CALML5, COXFA4, TOR1A, GOLGA3, HOXA5, TMEM186, NINL, VPS13B, FUBP3, HIRA, RPIA, POLR1G, MEPCE, HSP90AA1, TUBA3E, PSMB4, SRFBP1, SLC12A1, OBI1, RSL1D1, TBC1D10B, STK39, RPL6, KIF20B, RPL23A, WFS1, GOLGB1, RNASE4, CPT1A, PLXNA4, LRRCC1, MT-ATP8, DIDO1, NDUFAF1, PPP4R4, GOLGA1, MCF2L2, CWF19L2, NIPBL, LUM, XPC, OPA3, GTPBP4, TMX1, TRIP6, FITM2, PGK2, AIDA, ATP5F1D, NUCKS1, ROMO1, PITRM1, BAZ1B, BGN, TMEM209, ING4, MAN2A1, ATP1A1, BRIX1, AIMP1, MANEA, RPL5, COLGALT1, TRAP1, POMP, RRP15, SAMHD1, IBA57, TUBB2A, GBF1, ATP5PF, TLK1, DIP2A, FTSJ3, NUSAP1, DNAJC19, POM121, RAVER2, NOL7, L1CAM, HDAC6, C9orf40, RAB5C, CERS1, NARS2, RECQL, AFG3L2, LRP2, RBM34, ZNF608, MRPS15, JMY, RBM25, CHST10, ZNF598, EFCAB6, CDH15, ITGB4, ATP13A3, GNE, PRDX3, DDX20, AGPAT2, SNRNP40, USP54, TMEM109, PLOD3, PNKD, SLC25A3, PFKP, CCT4, MRPS35, SPAST, TXNDC11, MOXD1, HSPA13, HNRNPU, SSR4, NOC3L, ITPR1, AIP, RPL21, CEP135, MT-CO2, RBM3, LRPPRC, NOP56, SULT1C4, NDUFA8, COQ8B, ENY2, ZMAT2, MTM1, SPEN, AMMECR1, TRIR, SPAG1, PHAX, GCC2, INTS7, ACCS, PDIA3, PCCA, DES, ANKS1A, TTC4, HTT, MSRB2, SCFD1, ME1, SMC3, REPIN1, TUT7, AP3B1, DNAJC2, TRIM25, RGS10, KRT10, ATP2B4, FRG1, KNTC1, ACAT2, ATP5F1A, NDC1, GABRA3, TBC1D9, KIF7, MRPS26, YME1L1, RCN1, GALK1, MACROD1, MRI1, CCDC86, FNBP4, PKP2, PPP6C, SACS, LPCAT1, CBR1, AIFM1, TH, ACTBL2, PLCB2, PAPPA, ALDH1L1, CARHSP1, CIT, UTRN, PUM3, C6orf132, SLC1A5, RHBDD2, SSB, DNAJC8, KIAA2013, POLD3, CSTB, UPF1, CDK5, TANC1, TOMM34, RPL38, PPP1R35, HELZ2, AKAP8L, RPAP3, FKBP4, RPL10A, ZFHX3, DNAH7, SF3B3, GUSB, RBM19, PHGDH, MMGT1, NDC80, TRIP12, PHF5A, RABGAP1, NCOA7, DIPK2A, TRA2A, PDS5A, NUDT11, C8orf33, ATP5F1B, SUPT6H, PTPN13, ENO1, ANO6, EXOSC6, TMED5, EPDR1, NME3, ZNF638, UQCRQ, RAP1GDS1, TYSND1, HSP90B1, APPL1, NOP53, UTP14A, KRT2, WASL, ADSS2, GRB10, GALNTL5, DPYSL2, RAE1, UMPS, UFC1, SNRNP200, NEBL, HKDC1, HEATR1, ZBTB12, BPNT2, NT5DC3, RBPMS2, ILF3, GPATCH4, PMPCA, HSP90AB1, PTPMT1, TMPO, MIF, NFX1, COA4, ASNS, MYLK2, SOAT1, LMF2, DNAJC13, GBP6, DYNLL2, MRPL32, RNGTT, PRDX2, NOP9, BICDL2, LANCL2, SFXN2, MRPS5, APEX1, SASS6, AGXT2, HNRNPR, TACO1, RAB21, HSPG2, GRB7, EIF3J, AHCY, TLCD3A, SLC5A6, LCMT2, KMT2B, WASF2, RBM4, PDHB, STX17, RAB3GAP2, DPEP1, AIFM3, ADAM15, ARIH2, MRM2, PLGRKT, POLA2, LAMC2, MDN1, PCID2, IDI1, EGLN1, ITPR2, AKAP12, CRAMP1, ZNF282, SIGMAR1, NADK2, PCBP1, PNN, ACO1, TIMM21, STEEP1, DNAJC9, MAP7D2, XAB2, XRCC5, RPL35, SMAP1, NUP98, ATP6V1A, GTF3C4, ERCC4, SURF1, CPOX, RBX1, NMT1, NCOA3, TMOD4, APIP, MAN1A2, LPCAT4, XRN2, RRP7A, MORC2, UBE2S, CARD11, PIR, STK31, EDF1, TMEM70, NEFH, HABP2, CDK5RAP1, MTPN, DNAI3, PLG, RBBP6, DNAJA2, EXOSC7, RAB5B, DIS3L, STMN1, SBNO1, HIP1R, SNRPB2, ATP1B3, REXO4, MAP1B, MRPL14, LAMA1, SPATC1, STC2, FKBPL, FLG2, MTIF3, DEF6, PPIB, NCAPG, CANX, IFT172, TOP2A, ZC3H7B, SAFB2, BOP1, CUL5, NUDC, GALNS, ANXA9, URB2, TOE1, OSBP, CHP1, PELO, ZNF862, PLPBP, SAP30, HPX, UQCC3, RRP1, TEKTL1, VPS13C, GTF3C1, FADS2, RTN3, SLFN13, UBE2M, H3-4, WDR3, BTN2A1, CAMK4, SCCPDH, PFKL, GRPEL2, TMED9, OSTF1, HYOU1, MRPL38, RPS27A, NDUFB11, ECH1, TLCD4, SENP2, CBX3, LRRC1, FLII, CCDC180, MXRA5, CNPY3, MYBBP1A, EDIL3, SFXN4, CD46, ATP5F1C, SH3BP5L, PIGT, SLC44A2, FASTKD1, LDHA, MRRF, NDUFA9, CTCF, AP3M1, CST3, MAP2K7, CEP250, DDX49, ASCC3, WDR12, PIN4, SCARB2, LTN1, RPL34, RPS25, DHX9, MFN2, SNRPF, GALNT2, TM9SF2, PIGO, ATP5ME, EIF3B, DCAF7, ATAD3B, CDC73, LMAN2L, LUC7L, BAG4, PUSL1, TJP3, IRGQ, RPN2, LAMB2, GMPS, RHOG, NSA2, MRPS31, CISD3, PGK1, ZC4H2, HSPBP1, CD2AP, MRPS18B, RAD23B, FKBP7, SAFB, ATAD5, YTHDC2, STC1, MCM3, PRRC2B, TRIOBP, GLRX5, HSDL2, JAK1, SLC35F2, STIP1, HACD2, MYOF, MCM4, ANGPTL3, POGLUT3, RPL26L1, SERINC1, HMGB2, PDCD6IP, MYH3, ATRN, BAG2, TBC1D2, TNRC6A, SLC2A1, MRPS12, LINGO2, MYO1E, WDR33, TBK1, DHCR7, IPO9, PML, SDHC, PRPF8, AASDHPPT, RRP8, PAK1IP1, TMEM43, HK3, AGPAT5, PIK3C2A, VTI1A, KIF11, ZNF318, ZZZ3, VAMP7, SF3B1, TIMELESS, C1orf52, RAB39A, UBE2J1, GDF15, SH3BP1, SERPINB1, SEMG2, GNAI2, GNL2, P4HA1, SNX2, AASS, PITHD1, MCM7, CALR, MAN1A1, CASP2, GALNT1, BRI3BP, CDS2, GLRX3, NPHP3, CLCC1, ARGLU1, WDR46, MAP2K1, C5, IFNAR1, RNF5, FAF2, ALDH1L2, RANBP6, G3BP1, SDE2, RPS18, SF3A1, RASAL1, CDC42, CKAP4, ERP44, MNS1, HMOX1, TIMM44, MESD, CDC42BPB, CSE1L, PARP1, NPM3, UBE3C, MAPRE1, AHNAK, UFD1, LIN28B, RIOX2, TRMT10C, P2RX6, GOLGA5, NPTX1, ZNF609, TIMM17A, MAT2B, CFDP1, RPN1, TOMM70, NUP54, PLCB3, RPL13, KRT1, LAMA5, UBE2L3, KIF2C, SUCLG1, DHX15, UCK2, POP5, DSP, TRAF3IP2, LLPH, PFAS, MT-ATP6, RPL29, PLAA, SRP9, RPS13, GCLM, NCOA5, VCPIP1, PARP4, PRELID3B, AP2A1, KHDRBS1, HEATR3, RPL36AL, SLC25A35, HSPA14, PDCD6, EPX, AATF, RPS7, PSMD3, RRP12, ATP1B1, HOOK1, NID1, PFKM, MAP7D1, PNISR, ERO1A, THAP9, SMC2, USP24, TP53TG5, EEF1A2, GUF1, TUBAL3, CHMP5, ZBTB10, TFB2M, C1orf50, CBX5, EXOSC10, TIMM13, ABCB10, LRP11, AGL, PRKRIP1, KTN1, PZP, NUDT21, PHB1, HNMT, SRP14, AP5Z1, PIPOX, DECR1, HUWE1, PSMC2, NF2, RWDD2B, HEATR5B, LYAR, SSBP1, KARS1, GCN1, HADHA, RPS28, PPP1R10, C1orf94, ABCF3, PLOD1, AMMECR1L, TRAF2, ABCC4, VDAC1, CAPN2, NDUFA2, TXNDC5, HAX1, KIN, HMGN4, SEC22B, RLBP1, PRKCD, AHNAK2, MTCL1, RTF1, CWC27, FAM20B, TRAFD1, ZNFX1, DNAJC10, MUC5B, WFDC8, BRD3, EIF3I, PIGR, DUSP12, SNIP1, CLC, PREX1, HMMR, BYSL, SERF2, CLTB, ZNHIT2, ZER1, LRRC36, UBLCP1, MYO1F, GMDS, SLC25A21, NUFIP2, LRPAP1, USP13, PLEKHF2, INHBE, TMOD3, CWC25, TPX2, STOM, NFXL1, ALAD, TXN, TMX4, TOP1, DUSP11, RBM8A, ZNF703, DNAH3, ACOT12, REEP5, COX15, TBKBP1, HPRT1, DENND2D, SURF6, CRIPT, SUN2, CSK, CHPF, ATP5PO, NUDT16, BAG5, NSMCE3, BCKDK, LPGAT1, HS6ST2, PSMB1, CLPX, CAPN1, CDC7, PPIA, MGAT1, CYB5R1, NECTIN4, UTP18, DDX21, PTGFRN, UBE2G2, CNP, REEP6, DGAT1, CNOT1, RPS19BP1, ATP5IF1, GUCY1A2, VPS26B, SNX8, DCLRE1B, TNPO1, MRC1, MRTO4, GCAT, SF3B5, MUC16, PLCB4, RFC3, EPRS1, ZBTB1, EIF5, EIF2S1, SRSF6, SF3B6, PRP4K, PDZD11, NUP210L, LUC7L3, SYNC, PDIA5, CGN, SH3BP4, ANLN, ARMCX3, MCCC2, CKAP5, GAR1, LRGUK, SREK1, PDAP1, CDC45, SDF4, CHID1, PURA, UPP2, RRP9, ITGA8, SELENBP1, BTBD16, ECHDC1, HNRNPL, NSD1, PPIL1, HSPA6, ASPH, VAPA, GPN3, PLS1, SYK, ZNF317, AKAP4, TAF2, ZNF827, SLC6A15, ANXA1, NDUFAF4, FLVCR1, LACTB, IGFALS, CWC22, ALAS1, GEMIN5, PKN3, CPSF1, TIMM9, RNF220, PLK1, PAK2, MRPS6, XPO5, SRP72, WRN, VLDLR, EPHX4, IL17RA, MMP12, PRIM1, ABHD12, ZMPSTE24, EIF2D, RB1CC1, RO60, EIF4A3, HNRNPK, KRT77, CAPZA1, VPS39, VCL, CNTN1, TXNDC12, PRPF38A, SKIC2, UTP20, BNIP1, CHCHD1, LNPEP, NTN1, CEP350, MRPS24, PGRMC2, ISCA2, SF1, SACK1F, RUVBL1, BOLA1, FIS1, GLB1L2, MPG, SLITRK4, RFC1, ZYG11B, NDUFAF2, NECTIN2, RLIM, OGT, KMT2A, ANKEF1, KATNB1, SLX4, PNO1, FKBP5, SEPSECS, ITPA, ARL6IP4, STOML2, TUBB2B, EXOSC8, CLOCK, MPZL1, HSPA8, IPO13, AFAP1L2, FLNC, TBC1D4, H1-0, ARL10, NUP133, TTC27, SLCO1B1, MIMS2, MTARC1, PTPN1, ERG28, DRG1, BRD4, HAT1, IARS2, PPP1R37, SEC61B, CDKAL1, GPC4, NDUFB7, ERO1B, H4C1, CYP4F22, METTL15, NUP205, SLC30A9, TRIP13, SSRP1, NUP210, SPECC1L, CYC1, USP9X, CSPG4, ACACA, ACSS1, EIF3D, MLYCD, PLBD2, EMC1, NHERF1, PHIP, PCNT, RFC5, RRS1, SLC27A5, CALU, RAB39B, NSD2, PKLR, ATP5PD, EXOSC3, PALS1, TBL3, EPHX1, ISG20L2, SRRT, CMAS, NOL9, PSMD2, KRT3, LARP4B, PWP1, FBXL12, GLG1, RPS8, SPTY2D1, GAK, ACLY, AKAP8, CNBP, RAB5A, PRKAR2B, UAP1, SCD, ATAD1, PLCD3, PNPT1, SRXN1, OR6C75, PHF3, ALKBH4, ARL8B, TRMT5, CCT7, PGP, CCDC47, SLU7, PGM1, TCEA1, CPT2, XPOT, PRDX4, BBS7, PCDH1, IGHMBP2, LMBRD2, ITGA3, ORC5, NONO, CKAP2, SGCB, PPA1, RPL12, KLF3, TOR1B, RDH14, SNAPC4, ALKBH5, MYCBP2, DPYD, PHPT1, TMED3, HS2ST1, MTPAP, PTPN14, ZW10, RPL14, PPIL2, CTPS1, CFAP65, PGAP4, RANBP2, LBR, HMGA1, RBM28, CNTRL, MT-ND5, CCDC8, BCAP31, CPS1, P3H3, CALML3, RPLP2, DAG1, MACROH2A2, FAT2, SLC27A2, CGGBP1, RPLP1, LY75, HNRNPA2B1, ATXN7L3B, GNAI3, BSN, LMAN1, PYGM, TELO2, GJA1, TSR1, VKORC1L1, RIPK1, NARS1, DGCR8, ELOVL1, RPL36, ASB4, CLMN, VIM, NT5DC2, STRN, GATA6, EXOC4, CDC5L, SLC25A19, COX6B1, ANKRD50, NDUFS2, MDC1, PPP4R1, WDR82, RPTOR, NOP58, RBIS, CEBPZOS, SLC25A13, LIFR, AURKA, TMEM126A, WDR1, CRY1, HMGCS1, EEA1, MOGS, TPR, GBP2, SYNRG, MAT2A, LUZP1, ABT1, MCM3AP, PRELP, ARHGAP10, ZC3H7A, CHST2, STRAP, S100A10, COA7, PDCD2L, CNOT4, SUB1, TXLNA, BRSK2, GPR180, POP1, MAVS, STXBP3, HSDL1, WBP4, TIGD4, RBP7, COPG2, CTR9, PRDM2, HNRNPH3, RIOK1, ACAD9, FAM8A1, NCF2, GBP4, TMEM181, NAA10, USP47, UBR2, TMOD1, PPP2R3A, THYN1, FAR1, GNMT, EIF4H, FKBP3, RNF41, LRRFIP2, SPG7, GCDH, RRP1B, RPL26, MCM6, NATD1, POMK, OS9, TGDS, APMAP, HSPB1, MIPEP, IRS4, TMEM11, SETX, HMGN3, HOXB9, SPDL1, MAPK1, ACTRT2, UNC45A, TARBP1, TCOF1, ZBTB7A, TCEAL8, INTS4, TMX3, SLC39A10, PARG, SND1, MGAT2, KIF3B, LPA, TUBB1, SGPL1, RALBP1, CRTC3, ATP5MK, TLN1, PPP2R1B, ZNF326, BCCIP, B3GALT6, FEN1, ESF1, CHD2, SAMD9L, NUDT9, GART, NSUN5, UBA2, JUN, PLXNB2, WBP11, PDK3, RBBP5, HECTD3, GCC1, PAXX, SLC5A3, MIB1, ALDH1B1, PARS2, LAMP1, USO1, F2RL1, KPRP, PTPN12, RAB14, ANAPC7, STT3B, SLC25A12, SLC19A2, GANAB, PIGS, KIF13B, PPIL4, DIMT1, SUGT1, ZMYM2, TMEM192, MEAK7, EXOC1, SUPT5H, DUSP23, SULF2, CDC20, CFAP210, RSPH1, NFKB2, KHK, ZNF622, GXYLT1, CENPF, GPD2, CCDC61, PSMC4, AARS1, COX5B, LCP1, TSSK1B, MMP7, CTBS, INTS5, CTTN, MSN, GYS2, CLINT1, SUPT16H, CIRSR, HDGF, STAM2, NPM1, ABCD3, ALDH18A1, SFSWAP, CIAO1, KPNA2, DDX54, HSPA4, GNG12, MLF2, TES, PMPCB, UBAP2, CLIP2, ACADSB, PRDX6, SQSTM1, SRP68, OGA, SFXN1, ATP2A2, SNRNP70, EP400, DNAJC11, QTRT2, ESPL1, ASPM, MRPS9, RTRAF, NCAPD2, DDX42, TRIM42, DARS2, COIL, IGF2R, CNN3, EFTUD2, KRT9, GPATCH8, ANKIB1, MGARP, TRHDE, NOP14, MRPL46, ARL6IP6, DLST, UTP11, EPS8L2, CFAP20, ERGIC1, SRSF9, AOX1, NCKAP1, METTL13, KIF4A, AK8, SLC35B2, CISD1, RSRC2, FOXRED2, TCF20, NFIC, PA2G4, POFUT1, H2AX, PSMC1, ITPR3, LRRC59, SPART, ZC3H15, SAMD4A, ADAR, PTCD3, KLHL34, PSMB2, WAPL, OMD, IGF2BP3, TMA7, CCDC177, PADI1, NUBP1, BTF3, PTPRZ1, YRDC, SCG2
